Paper: PMC4100819
Source: Rummagene, which extracts columns of genes from supplementary tables. Genes are given as human symbols even where the study used another organism, and not in the table's order.

Column: pone.0102341.s003.xlsx-Sheet1-Unnamed_1
Caption: invadopodia, although DT22 and MDA-MB-231 cells had higher totals than DT28 cells (Table 9, **Table S3**)  Proteins involved with creation of invadopodia.(XLSX)  Click here for additional data file
Genes (19): ARPC1A, ARPC1B, ARPC2, ARPC3, ARPC4, ARPC5L, CAV1, CD44, CDC42, CFL1, EGFR, ENAH, FSCN1, GNAS, IGF2BP3, MMP14, SH3PXD2B, VASP, WASL

Column: pone.0102341.s002.xlsx-Sheet1-Unnamed_1
Caption: spectral IDs, MCF-10A (1185 spectral IDs), and MCF-7 (632 spectral IDs) cells (Table 9, **Table S2**)  Actin remodeling proteins. Parentheses indicate ambiguity in the protein identification.(XLSX)  Click here for additional data file
Genes (56): ACTN1, ACTN4, ADD1, ARF6, ASAP1, BAIAP2, BAIAP2L1, CALD1, CAPZA1, CAPZA2, CAPZB, CARMIL1, CDC42, CFL1, CTNNA1, CTNNB1, CYFIP1, DIAPH2, DST, ENAH, EPS8, EPS8L2, FARP2, FLNA, FLNB, FSCN1, FYN, KANK2, LRP6, MAP1S, MMP14, MYH10, MYH14, MYH9, MYL12B, MYO1C, MYO9B, NCKAP1, PFN1, PIP5K1A, PIP5K1C, PLS3, PLXNB1, PRKAA1, PRKAG1, RAC1, RDX, SCIN, SH3KBP1, SNX9, SPTAN1, SPTBN1, SPTBN2, TMOD3, VASP, VCL

Column: pone.0102341.s005.xlsx-Sheet1-Unnamed_1
Caption: overall expression of PM and PM-affiliated proteins involved in fatty acid synthesis (Table 9, **Table S5**)  Proteins involved with fatty acid synthesis.(XLSX)  Click here for additional data file
Genes (22): ABCD3, ACACA, ACLY, ACSL1, ACSL3, ACSL4, C3, CYB5R3, DHRS2, ETFA, FASN, G6PD, LPCAT1, MTOR, POR, PRKAA1, PRKAG1, PTGES2, PTGES3, SCD, SLC27A2, TECR

Column: pone.0102341.pdf-5-Gene
Genes (31): ALCAM, CDH1, CDH19, CDH2, CNTN1, CTNNA1, CTNNB1, CTNND1, DSC2, DSC3, DSG2, DSG3, DSP, FAT2, ICAM1, ITGA1, ITGA2, ITGA3, ITGA5, ITGA6, ITGAV, ITGB1, ITGB3, ITGB4, ITGB5, ITGB6, JUP, L1CAM, MCAM, NCAM1, PKP2

Column: pone.0102341.pdf-9-Gene
Genes (29): ACTA2, ACTC1, ACTG1, KRT14, KRT15, KRT16, KRT17, KRT18, KRT19, KRT5, KRT6A, KRT7, KRT8, MACF1, MAP1B, MAP4, MYH10, MYH9, MYL12B, MYO1B, MYO1C, TPM2, TPM3, TPM4, TUBA1B, TUBB, TUBB3, TUBG1, VIM

Column: pone.0102341.s007.xlsx-Sheet1-Unnamed_1
Caption: spectral IDs for proteins in each category were summed for each cell line (Tables S2-**S7**)  Proteins involved with plasma membrane repair.(XLSX)  Click here for additional data file
Genes (25): ANXA1, ANXA2, CALD1, CSNK1D, DDR1, DYSF, EGFR, EPHA4, GSK3B, HNRNPF, IGF2BP1, LMNA, MACF1, MET, MYH10, MYOF, NF1, NPM1, NUMB, PDIA3, PDIA6, PDS5A, RPS27A, TAOK3, VIM

Column: pone.0102341.s004.xlsx-Sheet1-Unnamed_1
Caption: be reflected in our data, particularly by the MDA-MB-231 and DT22 cells (Table 9, **Table S4**)  Proteins involved with matrix invasion.(XLSX)  Click here for additional data file
Genes (5): ITGA5, ITGB1, MYH10, MYH9, TLN1

Column: pone.0102341.s006.xlsx-Sheet1-Unnamed_1
Caption: by the cell lines derived from primary TNBC tumors (DT22 and DT28, Table 9, **Table S6**)  Proteins involved with epithelial to mesenchymal transition.(XLSX)  Click here for additional data file
Genes (22): ADAM15, BASP1, CD44, CDC42, CDH2, CTNNB1, EGFR, EPB41L5, FLNA, GSK3B, HNRNPAB, MCAM, MMP14, MYOF, NOTCH1, PPP2CA, RTN4, SEPTIN9, SMARCA4, TNC, TRIM28, VIM
